Paper: PMC12583906
Gene lists read by software from the paper's tables and supplementary files (Rummagene). Names were converted to human gene symbols, whatever the organism studied; row order is not kept.

Column: fmicb-16-1682092.nxml-TABLE_4-Substrate
Genes (5): C4A C2 C5 C3 C6
